Source: Rummagene, which extracts columns of genes from supplementary tables. Genes are given as human symbols even where the study used another organism, and not in the table's order.

Genes (252): A3GALT2 ABCB6 ABCF1 ABHD10 ABHD16A ADA2 ADAMTS20 AGL AIF1 AIMP2 ALK ANKRD61 ANKZF1 APOM ARHGAP22 ASIC2 ASIC4 ATAT1 ATP6V1G2 ATP8A2 BAG3 BAG6 BAIAP2L1 BCL2L13 BHLHA15 BID BMP5 BRI3 C17orf75 C1orf94 C6orf136 C6orf15 CADM2 CAPN13 CCDC180 CCHCR1 CCNA1 CD96 CDK5R1 CDK5R2 CDK8 CDKAL1 CDSN CECR2 CFAP65 CHMP2B CHPF CLASP2 CNPPD1 CORO2A CPNE8 CRYBA2 CSNK2A2IP CYP27A1 CYTH3 DCLK1 DDAH2 DDR1 DDX39B DES DHX16 DHX9 DLG5 DNAJB2 DNPEP E2F3 EFCAB11 EIF2AK1 EMB EPCIP EPHA3 EVA1C FBXL2 FEV FGF9 FLOT1 FOXE1 FOXN3 FRMPD2 FRRS1 GABBR1 GABBR2 GALNT14 GDF10 GDF2 GFRAL GLB1L GLUL GMPPA GNL1 GPANK1 GPX5 GPX6 HCRTR2 HDHD5 HMGB4 HUNK IER3 IFNAR1 IFNAR2 IFNGR2 IHH IL10RB IL17RA INHA INPP5F ISL1 KCNK13 KCNMA1 LAMC1 LCLAT1 LMTK2 LRP1B LTA LY6G5C LY6G6C MAB21L1 MAPK8 MBOAT1 MCCD1 MCMBP MDC1 MICAL3 MICU2 MIPEP MIS18A MOG MRPS18B MTMR6 MYO1D NANS NBEA NCBP1 NECTIN3 NFKBIL1 NHEJ1 NKAPL NPL NPTX2 NRM NUP58 OBSL1 OLIG1 OLIG2 OR2B6 OR2I1 PALMD PARP8 PAXBP1 PDCD6IP PGBD1 PHC2 PHLDB2 PLPP4 PLPPR4 PLPPR5 PMS2 POLR1H PPHLN1 PPP1R10 PPP1R11 PPP1R18 PRICKLE1 PRKAG3 PRR3 PRRC2A PSMD11 PSORS1C2 PTPN20 PTPRN RBP3 RETREG2 RGS16 RGS8 RGSL1 RHBDL3 RHOT1 RNASEL RNF135 RNF39 RNF6 RPP21 SACK1B SACS SAPCD1 SCAND3 SEC23IP SFTA2 SHCBP1L SHISA2 SLC23A3 SLC35A3 SLC4A3 SNX7 SPACA3 SPART SPEGNB STK11IP STK16 STK36 SYNJ1 TAGLN3 TBC1D2 TCF19 TDP1 TECPR1 TEDDM1 TIAL1 TMEM198 TMEM50B TMEM98 TMPRSS7 TNF TNFRSF19 TRIM14 TRIM39 TRMO TSTD2 TTLL4 TUBA4A TUBA8 TUBB UBD UBP1 URB1 USP18 USP42 VARS1 VARS2 VGLL3 WDFY4 WNT10A WNT6 XPA YPEL5 ZBED2 ZDHHC20 ZFAND2B ZKSCAN4 ZKSCAN8 ZNF165 ZNF207 ZNF362 ZNF488 ZNF648 ZSCAN12 ZSCAN16 ZSCAN20 ZSCAN23 ZSCAN26 ZSCAN31 ZSCAN9
Column: Table2.xlsx-Sheet1-Unnamed_12
Caption: Click here for additional data file

Genes (234): ABL1 ACBD3 ADGRL2 ADORA3 AIF1L AIMP1 AMER2 ANGPTL2 ANKFN1 ANKRD42 APOBEC4 ARHGEF28 ARL6IP1 ARPC5 ASS1 ATP5MK ATP5PB ATP6V1A BLTP2 BNC2 BOC BRD2 BTNL2 CALHM1 CALHM2 CALHM3 CASR CCDC171 CCDC191 CCDC90B CCT8 CD53 CD86 CDCP1 CDK13 CEPT1 CFAP43 CFAP44 CFAP58 CFAP61 CHI3L2 CHIA CLDND1 CLEC3B CMSS1 CNIH3 CNIH4 COL11A2 COL17A1 COL8A1 CPOX CRNKL1 CSTA DCBLD2 DCLK3 DEGS1 DENND2D DHRS13 DKK2 DLG2 DRAM2 DRD3 EAF2 ENAH ENC1 EPHX1 EPM2AIP1 ERAL1 EXOSC2 EXOSC7 FAM162A FAM169A FAM222B FAM78A FBXO40 FIBCD1 FILIP1L FLOT2 FOXN1 FUBP3 GARNL3 GCLC GFM2 GFOD1 GOLGA4 GOLGB1 GPR15 GRAMD1C GRID1 GSTO1 GSTO2 H3-3A HCLS1 HEMK2 HEXB HLA-DOB HLA-DRA HLF HMCN2 HMGCLL1 HSD17B8 IFT20 ILDR1 IQCB1 ITGA9 ITPRIP KBTBD8 KCNA10 KCNA2 KCNA3 KCNH8 KHDRBS2 KIAA1143 KIF15 KIZ KLHL31 KPNA1 LAMC2 LAMC3 LARS2 LBR LDB3 LEFTY2 LIMD1 LIN9 LMX1B LRIF1 LRRC1 LRRFIP2 LRSAM1 LTN1 MIX23 MIXL1 MLH1 MMD MVB12B NAA50 NCF2 NEK8 NEURL1 NIBAN2 NMNAT2 NOL7 NSA2 NUP214 NVL OPN4 OVGP1 PARP1 PCDH18 PDCD11 PHACTR1 PLPP7 POLDIP2 POLQ POMT1 POU6F2 PRDM12 PROCA1 PROK1 PRRC2B PSMB8 PSMB9 QRFP QTRT2 RAB34 RALA RALGAPA2 RALGPS1 RANBP9 RBM15 RGL1 RING1 RXRB SACM1L SARM1 SDE2 SDF2 SEBOX SFR1 SH3PXD2A SIDT1 SIRT5 SLC13A2 SLC15A2 SLC16A4 SLC2A8 SLC39A7 SLC46A1 SLC6A20 SLK SMG1 SMG7 SNTN SPAG5 SRP9 ST3GAL6 STN1 STUM SUCLG2 SUGCT SUPT6H SYNPR TAF5 TAP1 TBC1D7 TIGIT TLCD1 TMEM100 TMEM158 TMEM42 TMEM63A TMEM97 TNFAIP1 TRAF4 TRANK1 UCK1 UNC119 USF3 USP16 VMA12 VTN WAPL WDR26 WDR77 XYLT1 YAE1 ZBTB20 ZBTB34 ZBTB43 ZDHHC23 ZDHHC3 ZNF502 ZNF79
Column: Table2.xlsx-Sheet1-Unnamed_13
Caption: Click here for additional data file

Genes (201): ADAMTS1 ADAMTS5 AGK ALDOC ALG11 ALOX5AP ANGEL2 ANKUB1 ANXA11 APBB1 APOB ARHGDIB ARL13B ARL6 ARL6IP5 ATP5PO B3GLCT BATF3 BCL10 C11orf42 C1orf52 CA8 CACNB2 CAPN14 CAVIN3 CCN1 CCN4 CCR1 CCR9 CKAP2 CLEC5A CNGA4 CNNM1 COMMD2 CP CPB1 CRYBA1 CRYBG3 CRYZL1 CXCR6 DCHS1 DDAH1 DENND11 DERA DLX3 DLX4 DNAI3 DNAJC28 DONSON EHD3 ENTPD7 EOGT EPHA6 EPS8 ERP27 FAM117A FHIP1B FLVCR1 FOXO1 FRMD4B FYCO1 GART GDF7 GOT1 GPAM GYG1 HCN1 HLTF HPS3 HPSE2 HPX HS1BP3 HSPH1 ILK ITGA3 ITSN1 KAT7 KATNAL1 KIAA0930 LARP6 LDAH LRIG3 LRRC49 LZTFL1 MCOLN3 MEDAG MGAM MGAM2 MRC1 MRPL17 MRPS31 MYO9A N4BP2L1 NDRG1 NEK3 NEK5 NGFR NKX2-2 NKX2-3 NKX2-4 NLK NR2E3 NSL1 NSUN3 NSUN6 NUP50 NXPH3 OR10A4 OR2D2 OR52E4 OR52W1 OR56A1 OR56A4 OR56B4 OR5K4 OR6A2 OVCH2 PARVB PDK2 PDS5B PHB1 PHF12 PHF21B PIGS PIK3C3 PIPOX PLAC9 PPFIBP2 PPIF PPP1R9B PROS1 PROX1 PRR5 PRSS37 PTPRO QKI RBMS3 RERG RFC3 RHOB RIOX2 RPS24 RPS6KC1 RRP8 RSU1 RTL6 SAMD14 SEZ6 SHISAL1 SIRAL2 SLC25A15 SLC25A28 SLC35B1 SLC39A12 SLC5A3 SMC1B SMPD1 SON SPATA45 SPOP SRD5A2 SSBP1 ST3GAL1 STRAP SYDE2 SYT9 TAC4 TAF10 TAFA1 TAFA4 TAS2R3 TAS2R4 TATDN3 TEX26 THSD1 THSD4 TM4SF1 TM4SF18 TM4SF4 TMEM178B TMEM254 TMF1 TOX TPP1 TRIM3 UACA UBA3 UPK3A USPL1 VASH2 VPS36 WEE2 WWTR1 XCR1 XDH XRN2 ZCCHC24 ZFAT ZMIZ1 ZNF652 ZNHIT6
Column: Table2.xlsx-Sheet1-Unnamed_14
Caption: Click here for additional data file

Genes (218): ACSL3 ADGRG1 ADGRG3 ADGRG5 ADK AK8 AMIGO2 ANKRD46 AP1S3 ARHGEF39 ARID1B ARL2BP ATOSB BARHL1 C3orf85 CA9 CALHM4 CALHM5 CALHM6 CCDC102A CCDC107 CCL17 CCL22 CCR5 CCRL2 CCSER1 CD5 CD6 CDH11 CDKN2A CDKN2B CEL CFAP20 CFAP263 CFAP77 CIAPIN1 CIMIP2B CLDN17 CLDN8 COL10A1 COL2A1 COMTD1 COQ9 CREB3 CRK CSNK2A2 DDX31 DGAT2 DMRTA1 DNAJB5 DOC2B DOK4 DPH1 DPPA2 DPPA4 DRC7 DTX3L DUSP29 DZIP3 EMSY ENDOU FAM221B FANCG FGF14 FLRT3 FRK GBA2 GBGT1 GDPD5 GFI1B GINS3 GRIK1 GTF3C4 GVQW3 HDAC7 HIC1 HPS1 HSPBAP1 IFNE INPP5K IQCM ITGBL1 KAT6B KATNB1 KCNE4 KIF21A KIFC3 KRTAP24-1 KRTAP27-1 LATS2 LRMDA LTF MACROD2 MAP6 MED27 MITF MMP15 MMRN1 MOGAT2 MORC1 MRPL57 MS4A10 MS4A12 MS4A13 MS4A15 MS4A2 MS4A5 MS4A7 MS4A8 MSMP MYO1C NAA20 NALCN NPR2 NT5DC1 NTNG2 OOSP3 PABPC1 PACRG PARP14 PARP9 PCED1B PFKM PHF24 PIGO PITPNA PLLP POLR2C POLR2K PRKN PRPF19 PRPF8 PRRT1B PRSS54 PRSS58 PTGDR2 PYROXD2 RAPGEF1 RAPGEF3 RETNLB RFLNB RGP1 RGS22 RILP RIN2 RNF19A ROBO1 RPA1 RPAP3 RPH3AL RPL7A RSPRY1 RTN4RL1 RUSC2 RWDD1 SAMD8 SAP18 SCARF1 SCG2 SEL1L2 SENP1 SERPINF1 SERPINF2 SERPINH1 SETX SIT1 SKA3 SLC15A3 SLC24A3 SLC38A4 SLC43A2 SLC48A1 SMG6 SMYD4 SNCA SNX31 SNX9 SPACA9 SPAG1 SPAG8 SPATA31G1 SPMIP8 STOML2 TCAIM TESK1 THAP12 TLCD2 TLN1 TMEM106C TMEM109 TMEM132A TMEM242 TMEM8B TOPAZ1 TPM2 TRAPPC3L TRAT1 TSC1 TSPYL1 UBE2E2 UNC13B USB1 UVRAG VCP VDAC2 VDR VPS37C WDR81 WNT11 YWHAZ ZDHHC14 ZKSCAN7 ZNF197 ZNF319 ZNF35 ZNF445 ZNF503 ZNF660
Column: Table2.xlsx-Sheet1-Unnamed_15
Caption: Click here for additional data file

Genes (231): ABCA4 ADAM20 ADAM21 ADAMTSL1 APOLD1 ARHGAP28 ARHGAP29 ARHGEF26 ASRGL1 ATL3 ATPAF1 ATXN1 ATXN7 B3GAT3 B4GALNT3 BCAR3 BEST3 BSCL2 C3orf38 C3orf49 CACNG3 CAP2 CAV3 CBLIF CCDC18 CCDC77 CCR2 CCT2 CD69 CDKN1B CEP128 CGGBP1 CHP2 CLASP1 CLEC12A CLEC12B CLEC1A CLEC1B CLEC2B CLEC7A CLIC6 CNOT2 COX16 CREBL2 CSKMT CYP4B1 DCLK2 DCTN5 DDX11 DDX47 DENND4C DHX36 DIO2 DMBX1 DNTTIP2 DPP6 DR1 DUSP16 DYNLL2 EARS2 EEF1G EFCAB14 EML3 EMP1 EPX ERN2 ETV6 FAAH FAM234B FAM8A1 FKBP4 FNBP1L FOXM1 FRS2 GABARAPL1 GANAB GCLM GGA2 GLI2 GPR149 GPR19 GPRC5A GPRC5D GRIN2B GSG1 HAUS6 HEBP1 HSF5 HTR1F INTS5 IQSEC3 ITFG2 KCNG2 KCNMB4 KDM5A KIF13A KLRB1 KLRD1 KLRK1 KNCN KRABD3 LAMA1 LAPTM5 LGALS12 LMCD1 LPO LRBA LRRC10 LRRC2 LRRC41 LTBP1 LURAP1 MAGOHB MAP3K9 MAST2 MATN1 MED6 MEIS2 MKNK1 MKS1 MOB3C MPO MRPL16 MTA2 MTMR4 MYLIP MYRFL NDUFAB1 NIT2 NRIP2 NRXN3 NSUN4 NUP153 NXF1 OLR1 OR10V1 OR4D1 OXTR P3R3URF PALB2 PATL1 PCNX1 PLAAT3 PLAAT5 PLIN2 PLK1 POLR2G POMGNT1 POU1F1 PPM1E PRKCB PSMD6 PTPRB PTPRM RAD18 RAD51C RAD54L RARRES2 RASGRP3 REPIN1 RHNO1 ROM1 RRAGA SAXO1 SCGB1A1 SDC3 SERINC2 SLC10A1 SLC22A6 SLC22A8 SLC3A2 SLC66A2 SLC6A12 SLC6A13 SLC8A3 SMOC1 SNRNP40 SRGAP3 SRSF5 SSUH2 STMND1 STX3 STX5 STYK1 SUPT4H1 SYNJ2BP SYT4 TAF6L TAS2R10 TAS2R7 TAS2R9 TBC1D23 TCN1 TEAD4 TEX14 TEX38 TEX52 TFCP2L1 THOC7 TINAGL1 TMCO5A TMED5 TMEM179B TMEM223 TMEM52B TOMM70 TSLIG3A TSPAN1 TSPAN9 TSPOAP1 TTC27 TTC9 TTC9C TULP3 UBFD1 UBXN1 UQCC3 VEZF1 VPS41 WASHC1 WDR74 WNK1 XRCC2 YBX3 ZCCHC17 ZNF282 ZNF467 ZNF654 ZNF777 ZNF783 ZNF862
Column: Table2.xlsx-Sheet1-Unnamed_16
Caption: Click here for additional data file

Genes (243): ABCD4 ABTB2 ACSM3 ACSM4 ACSM5 ADAP1 ADCY4 AKAP11 ANKRD1 APIP AREL1 ARL8B ATMIN ATP10D ATP6V1G3 BACH1 BCO1 BEGAIN BHLHE40 BRMS1L C16orf46 CACNA2D1 CACYBP CAPRIN1 CARMIL3 CAT CBLN3 CDYL2 CELF4 CENPL CENPN CHLSN CHMP4A CIDEB CLEC14A CNTLN CNTN1 CNTN5 COMMD8 COX19 CPNE6 CYP2W1 DARS2 DCAF11 DCUN1D3 DDX20 DEGS2 DGKH DHRS1 DHRS4 DLK1 DLST DNAJC15 DTNBP1 DYNLRB2 EDEM1 EHF EIF2B2 ELF5 ELFN1 EMC9 ENOX1 EPSTI1 ERI2 ETFA EVL FABP3 FAM216B FBXO22 FBXO5 FCF1 FHOD3 FITM1 FOS FOXA1 GABRA2 GABRA4 GABRB1 GMPR2 GP2 GPER1 GPR139 GPR52 GPRC5B GZMH HCN4 HCRTR1 HTR7 IGF1R INKA2 INSM2 INSYN1 INTS1 IPO4 IQCK IRF9 ISCA2 ISL2 ITPR1 JARID2 KCND3 KHDRBS3 KHNYN KIAA0040 KIAA1328 KLHL20 KNOP1 LRIG1 LRRC28 LRRK2 LTB4R LTB4R2 LTBP2 LYN LYRM1 LYSMD4 MAD1L1 MAFK MAP3K7CL MBIP MDFIC2 MEF2A MGST1 MICALL2 MIPOL1 MLH3 MLIP MOS MRM2 MRPS14 MTRF1L MYCT1 NAT10 NCAM2 NEDD8 NEK7 NEK9 NEO1 NFAT5 NFATC4 NFKBIA NKAIN1 NKX2-1 NKX2-8 NOB1 NOP9 NPC2 NPTN NQO1 NRG4 NRL NTM NUDT1 NYNRIN OPCML PABPC4L PAX9 PCDH10 PCGF5 PCK2 PCLO PDHX PDILT PEF1 PENK PKD1L2 PLAG1 PRC1 PROX2 PSMA6 PSMD7 PSME1 PSME2 PSMG3 PTPRC PUM1 RABGAP1L RABGGTA RALGAPA1 RAP1A RC3H1 REC114 REC8 REXO5 RGS17 RGS6 RIPK3 RPP30 RPS20 RPS6KL1 RTL1 SCAPER SDR16C5 SDR39U1 SERPINC1 SH3GL2 SIPA1L1 SLC15A5 SLC25A21 SLC25A26 SLC25A29 SLC25A47 SLC2A13 SLC9C2 SMYD2 SNX8 SSTR1 STXBP6 SUSD6 SYNDIG1L TBC1D21 TGM1 TGS1 THUMPD1 TINAG TINF2 TMED10 TMEM184A TMEM266 TMEM68 TNFSF11 TNN TNR TPGS2 TSSK4 TTC23 TTC6 ULBP1 UMOD UNCX VIP VPS35L VRTN VSX2 WARS1 WDR25 WWP2 XKR4 YLPM1 YY1 ZBTB37 ZC2HC1C ZFAND2A
Column: Table2.xlsx-Sheet1-Unnamed_17
Caption: Click here for additional data file

Genes (259): ABCG2 ACOT11 ADCY8 AGBL4 AOAH AOX1 AP3B1 APC ARHGAP26 ASAP1 ASXL1 ATP2B4 AUH BAG2 BAZ1B BCL2L1 BCL2L14 BCL7B BCO2 BEND6 BORCS5 BTG4 BZW1 C11orf52 C1orf185 C9 CASC3 CASP10 CASP8 CCL1 CCL11 CCL2 CCL24 CCL26 CCL8 CCM2L CCND1 CCT6B CDC6 CDCP2 CDH1 CDH3 CDK12 CDKN2C CFAP68 CFLAR CIBAR2 CLGN CLK1 COL22A1 COX4I1 COX4I2 CPT1A CRISPLD2 CRYAB CSF3 CYB5B DAB2 DCP2 DEFB123 DERPC DIO1 DLAT DMRTA2 DST DUSP15 ELAVL4 ELMOD2 ERBB2 ESRRG ETNK2 FAF1 FAM135B FAM13A FAM151A FAM181B FBXL20 FDXACB1 FGF1 FGF19 FGF3 FGF4 FKBP6 FLACC1 FMO1 FMO2 FMO3 FMO4 FMOD FNDC8 FOXS1 FYB1 FZD9 GAL GINS2 GRB7 GSDMA GSDMB GSE1 GSG1L GTF3C1 GUCY1A2 HAS3 HCK HERC5 HERC6 HGF HIP1 HM13 HSPB1 HYCC2 ID1 IFT25 IGFBP4 IKZF3 IL18 IL21R IL4R IRF8 IYD KATNIP KCTD18 KDM8 KIAA0513 KIF3B LATS1 LAX1 LDLRAD1 LIG3 LRP11 LRP6 LRRC3C LRRC42 LTO1 MAML3 MATCAP2 MCC MDH2 MED1 MED24 MGAT4D MGST2 MIEN1 MLXIPL MON1B MRGPRF MROH9 MRPL37 MSL1 MTHFD1L MYLK2 NDC1 NDUFB3 NEUROD2 NFIA NFIL3 NIF3L1 NIP7 NKAPD1 NLE1 NOL4L NOVA1 NR1D1 NR3C1 NSMCE1 NSUN5 NUP43 OPTC ORC2 ORMDL3 OTP PATJ PCMT1 PDRG1 PGAP3 PIH1D2 PLAGL2 PLEKHG1 PLET1 PNMT POFUT1 POR PPIL3 PPM1K PPP1R14C PPP1R1B PPP2R1B PPP6R3 PRELP PRIM2 PSMD3 PTS RAB23 RAPGEFL1 RARA REEP5 REM1 RHBDD2 RICTOR ROR2 SCOC SDHD SEMA3A SEMA3D SETD7 SGO2 SIK2 SLFN14 SMURF1 SNRPE SNTB2 SOX13 SPATS2L SPTLC1 SRP19 SRRM3 SSBP3 SSC4D STARD3 STARD4 STYXL1 TANGO6 TBC1D9 TBCA TBL2 TCAP TCEANC2 TERF2 TESMIN TEX12 TG THRA TIGD2 TIMM8B TM2D1 TM9SF4 TMEM120A TMEM130 TMEM132E TMEM59 TNS4 TOP2A TPX2 TRAK2 TRIM50 TRRAP TTLL9 UNC45B UTP4 VPS37D WDR41 WIPF2 XKR7 XPO6 YIPF1 ZDHHC7 ZNF451 ZNF830 ZPBP2
Column: Table2.xlsx-Sheet1-Unnamed_18
Caption: Click here for additional data file

Genes (240): A2M A2ML1 ABHD2 ACAA1 ACVR1B ACVR2B ACVRL1 ADAMTS6 AICDA ANKLE2 ANKRD34C ANPEP AP3S1 AP3S2 AP4S1 APOBEC1 APP APPBP2 ARL14EPL ATF1 ATG101 ATG12 BAZ1A BCAS3 BCL2A1 BEST1 BPIFA1 BPIFA2 BPIFA3 BPIFB1 BPIFB2 BPIFB3 BPIFB4 BPIFB6 BRIP1 BST1 C1QTNF7 C6orf52 CACNA1E CBFA2T2 CC2D2A CCDC112 CD38 CDO1 CENPK CFL2 CHIC2 COCH CPEB2 CTDSPL CTSH CWC27 CYYR1 DCUN1D4 DDX51 DLEC1 DNMT3B DOCK10 EFCAB8 ELOVL2 EP400 EPB41L4A ERBIN FAM177A1 FANCI FBRSL1 FBXL5 FBXL7 FEM1C FGFBP1 FGGY FOXJ2 FOXP2 G2E3 GAB1 GALNT9 GCM2 GCNT2 GDF3 GOLGA3 GPNMB GSX2 GTF2H1 HECTD1 HERPUD1 HHIP HOATZ HPS5 HYCC1 IDH2 IER5 IL6 INCENP INTS2 KAZN KCNC1 KIAA1614 KIF7 KIT KLHL7 KLRG1 KRT7 KRT80 LAYN LDHA LDHC LNX1 LRRC66 LVRN M6PR MAD2L1 MAK MAP2 MAPRE1 MARCHF11 MDFIC MED13 MESP1 MESP2 METTL21C MFAP5 MINAR1 MISFA MMP17 MORF4L1 MR1 MT1A MT3 MT4 MYD88 MYO10 MYOD1 NANOG NDNF NEB NECAP1 NEDD9 NLN NMI NOC4L NR4A1 NR5A2 NUP42 NUP93 NYAP2 OTOG OXSR1 P2RX2 PAK1IP1 PDGFRA PEX11A PGAM5 PGGT1B PHC1 PLCD1 PLIN1 POGLUT2 POLE POLG POU2AF1 POU2AF2 POU2AF3 PPM1D PPP2R3C PPWD1 PRDM5 PROM1 PTH2R PUS1 PXMP2 RAB3IL1 RAPGEF5 RASGRF1 RASL11B RETREG1 RGS7BP RHCG RIF1 RIMKLB RLBP1 RNF180 SAAL1 SCFD1 SCFD2 SCGB1D1 SCN8A SEMA3E SERGEF SFSWAP SGTB SHISAL2B SLC10A2 SLC12A3 SLC22A13 SLC22A14 SLC4A8 SMARCA5 SMIM13 SPATA18 SPOCK1 SREK1 SREK1IP1 SRP54 STRN3 STX6 SUN5 SYCP2L TAMALIN TAPT1 TBX2 TBX4 TEX30 TFAP2A TICRR TMED3 TMED7 TMEM170B TMPRSS12 TNFAIP6 TNIP3 TOMM7 TPP2 TRAPPC13 TRIB2 TRIM23 TRIM36 TRPC7 UEVLD ULK1 UNC80 USP46 VILL WDR93 XPR1 XYLB ZFAND6 ZFHX3 ZFP90 ZNF622 ZNF710
Column: Table2.xlsx-Sheet1-Unnamed_19
Caption: Click here for additional data file

Genes (226): AAAS ABCA1 ACLY ACRBP ACTR3 ADAMTS7 ADCK2 ADGRV1 AGO2 AKIRIN1 AMHR2 ANAPC5 AOPEP ARL10 ARL5A ARRDC3 ASB2 B3GNT4 BCL7A BPNT1 BRAF C17orf113 C1orf115 CACNB4 CALCOCO1 CCDC197 CD27 CD4 CD9 CDCA3 CDCA7L CDHR2 CETN3 CFAP251 CHCHD3 CHRAC1 CLIP1 CLTB CNP COPS7A CPLX2 CSAD CYP2R1 DDX24 DENND2A DENND3 DHX58 DIABLO DLC1 DNAH11 DNAJC7 DOP1A EIF1 EIF4B EIF4E1B EPRS1 ERCC6L2 ESPL1 EVA1A EXOC4 FAF2 FGFR4 FHL3 FKBP10 GALR1 GAPDH GAST GCFC2 GHDC GJA9 GNB3 GPR162 GPR39 GPRIN1 HAP1 HCRT HIGD2A HK3 HLX HPD HSPB9 IARS2 IFFO1 ING4 INPP5B INSC ITGB7 JUP KAT2A KCNH4 KDM2B KIAA1191 KLHL10 KLHL11 KRT1 KRT14 KRT15 KRT18 KRT2 KRT3 KRT31 KRT32 KRT35 KRT36 KRT39 KRT4 KRT40 KRT72 KRT73 KRT77 KRT78 KRT79 KRT8 KRT84 KRT85 KRTAP17-1 LAG3 LGSN LONRF1 LPAR5 LRRC43 LRRTM4 LTBR LYPD1 LYSMD3 MAP3K12 MARK1 MBLAC2 MBP ME1 MKRN1 MLF2 MLXIP MORN3 MRPL19 MRPL51 MRPS33 MTARC2 MYG1 NCAPD2 NDUFB2 NIPSNAP3A NKIRAS2 NOP2 NPFF NSD1 NT5C3B ODAD4 OR13C3 OR13C4 OR13C8 ORAI1 OTUB2 P3H3 P3H4 PCBP2 PDE3B PFDN5 PGM3 PIANP PLEKHG6 PLXNA4 POU3F1 PPP4R4 PRR13 PRSS35 PTCH1 PTK2 RAB19 RAB3GAP2 RAB5C RARG RHBDL2 RHOF RIPPLY2 RND3 RNF182 RNF34 RNF44 RRAGC RWDD2A SCAF4 SCNN1A SERPINA1 SERPINA11 SERPINA12 SERPINA4 SERPINA5 SERPINA6 SF3A3 SIMC1 SLC35F5 SLC45A4 SLC61A1 SMC2 SNAP91 SNCB SOAT2 SOD1 SP1 SP4 SP7 SPRYD3 STAT5B TAPBPL TARBP2 THOC3 TIAM1 TMEM120B TMEM200C TNFRSF1A TNS2 TRAPPC9 TRMT9B TSPAN17 UBE3D UIMC1 UNC5A UNC79 USP5 UTP11 VWF ZNF346 ZNF384 ZNF385C ZNF740
Column: Table2.xlsx-Sheet1-Unnamed_20
Caption: Click here for additional data file

Genes (244): ABCB8 ABI2 ADAD2 ADAM28 ADAM7 ADAMDEC1 ADGRB1 AGAP3 AKAP3 ALG14 AOC1 AOC2 ARC ARHGAP20 ARID1A ARL4D ARRB1 ASIC3 ATG9B BABAM2 BECN1 BMPR2 BRCA1 C1orf232 C2orf69 C8A CARF CATSPER4 CCDC126 CCDC166 CCR10 CCSER2 CD34 CD93 CDH13 CDHR1 CEP85 CFAP97D1 CLCN1 CLNK CNKSR1 CNTD1 CNTNAP1 CRYBG2 CST11 CST3 CSTL1 CYP20A1 DHDDS DHX8 DNAAF1 DNAJC2 DUSP3 DYDC2 EDN1 EEF1D EPB41L3 EPHA1 EPHA4 ETV4 EXTL1 EZH1 FAM110D FAM117B FAM131B FASTK FDX1 FER1L6 FOSL2 FOXA2 FZD10 G6PC1 GALC GFUS GHITM GIMAP2 GIMAP4 GIMAP6 GIMAP8 GLI4 GPATCH3 GPIHBP1 GSDMD GSTK1 HIVEP1 HMCN1 HMGN2 HS3ST1 HSBP1 HSDL1 ICA1L IFI35 IGF2BP3 IQANK1 IVNS1ABP JRK KCNA1 KCNA4 KCNG4 KCNH2 KDF1 KEL KLHL35 KSR1 LHFPL3 LIN28A LRIT1 LRIT2 LY6D LY6H LY6L LYNX1 LYRM9 MAFA MAIP1 MALSU1 MAPK15 MAT1A MBTPS1 MEOX1 MLLT10 MLYCD MPP2 MPP3 MROH6 MRPL33 MTSS1 NAPB NBR1 NDUFA9 NDUFB9 NEBL NEU3 NF1 NKX2-6 NOS2 NOS3 NR0B2 NRBP2 NRG3 NSMCE2 NTF3 NUDC NXT1 ODR4 OR2AT4 ORC5 OSGIN1 PAFAH2 PDIK1L PIGV PIWIL1 PLB1 PLEC PLEKHH3 PLXNA2 PMPCB PRL PRXL2A PSCA PSMC2 PSME3 PTGES3L PUF60 PYCR3 RAMP2 RBKS RDX RELN RETREG3 RGR RHPN1 RIMBP2 RND2 RNF139 RNF169 RNF2 RPL27 RPS3 RPS6KA1 RUNDC1 RUNDC3B RWDD3 SACK1H SFTPA1 SFTPD SH2D4B SH3BGRL3 SKIDA1 SLC25A40 SLC26A5 SLC30A2 SLC38A8 SLC4A1AP SLC4A2 SLCO2B1 SOST SPCS2 SQLE STC1 STMN1 SWT1 SYNDIG1 TAF1C TAS2R39 TAS2R41 TAS2R60 TATDN1 TCAF1 TENT5B TGFBR2 THBD THEM6 TIGD5 TLCD4 TMEM106A TMEM132D TMEM139 TMEM176A TMEM65 TMUB1 TPR TRA2A TRIM63 TRMT1L TRNP1 TRPV5 TSPAN14 TUBG1 TYW5 UBXN11 VAT1 VPS25 WASHC5 WDR12 WSB1 XRRA1 ZBTB14 ZC3H3 ZDHHC18 ZNF623 ZNF683 ZNF696 ZYX
Column: Table2.xlsx-Sheet1-Unnamed_21
Caption: Click here for additional data file

Genes (259): AANAT ABHD1 ABHD11 ABHD15 ABLIM3 ABR ADD3 ADGRE3 ADGRE5 ADGRL1 ADNP AFAP1L1 AGBL5 ALDH7A1 AMZ1 ANKRA2 ANKRD13B APOBEC3B ARHGEF37 ARL14EP ARSI ASB10 ASF1B ATE1 ATP5PF ATP9A ATRAID BAIAP2L2 BCAS4 BHLHA9 BLMH BRAT1 BRME1 BTBD16 BTF3L4 BUD23 C19orf67 C1orf146 C8B CAD CAMK2A CARD11 CBX6 CC2D1A CC2D1B CDH12 CDX1 CHPF2 CHST12 CLDN3 CLDN4 CLEC17A COA7 CORO6 COX10 CPD CRHBP CRYGN CSF1R CSNK1A1 DAB1 DCAF15 DCDC1 DDX17 DDX39A DMC1 DNAJB1 DNAJC5G DNAL4 DPM1 DRC11L E2F6 EFCAB5 EFHB EIF2B4 EIF3B EIF4H ELN EMILIN1 EMX2 ENO4 F2R F2RL1 F2RL2 FAM227A FGB FGFR2 FGG FNDC4 FOXD1 FRAS1 FSHB FYB2 GABPA GALNTL5 GBX1 GCKR GIPC1 GIT1 GNA12 GOSR1 GPN1 GPX7 GRAMD2B GREB1 GRIFIN GRPEL2 GTF3C2 GTPBP1 H2BK1 HMGXB3 HS3ST3B1 HSPA12A IFT172 IL17B IL27RA IQCE IQGAP2 JAM2 JMJD6 JOSD1 KAT2B KCNG1 KCNIP4 KCNJ16 KCNJ2 KCNJ4 KDELR3 KHK KRTCAP3 LFNG LIMK1 LMNB1 LPIN1 LRAT LRATD1 LUZP2 MAFF MAPRE3 MARCHF3 METTL23 METTL27 MFSD11 MGAT5B MOCS3 MPPED2 MPV17 MRPL39 MXI1 NANOS3 NDUFB7 NFATC2 NPTXR NPY2R NRBP1 NRDC NSMCE4A NSRP1 NTSR2 NUB1 ORC1 PACRGL PALM3 PARD6B PCDH9 PCYOX1L PDE6A PDGFB PDGFRB PDZD8 PHAX PICK1 PKN1 PLA2G6 PLEKHA1 PMP22 PNLIPRP1 PNLIPRP2 PODNL1 POLR2F POLR3A PP2D1 PPARGC1B PPM1G PRCD PREB PRKAA2 PRKACA PRKAG2 PRPF38A PRPSAP1 PTGER1 QRICH2 RAB3B RAB5A RBM46 RFX1 RHBDF2 RHEB RLN3 ROCK2 RPAP2 RPL3 S100Z SAMD1 SCP2 SEC14L1 SEPTIN9 SERAC1 SGO1 SHISAL2A SHTN1 SLC16A8 SLC18A2 SLC26A2 SLC30A3 SLC5A6 SLC6A4 SLC6A7 SLIT2 SMARCD3 SMNDC1 SNX17 SOX10 SPHK1 SPMIP10 SRSF2 ST6GALNAC1 STX1A SUN2 SUPT7L SV2C SYNGR1 SYNJ2 TACC2 TAOK1 TCF23 TCOF1 TEKT3 TMEM184B TMEM214 TMEM270 TP53I13 TRIM54 TTYH3 TUT4 TXNDC12 UBE2O UTP15 VAX1 WDR86 XPNPEP1 ZFYVE9 ZNF333 ZNF512 ZNF513 ZSWIM4 ZYG11A ZYG11B
Column: Table2.xlsx-Sheet1-Unnamed_22
Caption: Click here for additional data file

Genes (234): ACSL5 ADAT2 ADCY2 ADORA1 AK6 ALDH1L2 ANKDD1B ANKS6 ANO3 AP5Z1 APPL2 ARHGEF5 ARIH2 ARMC12 ATRIP AUNIP BAHD1 BBOX1 BNIP5 BRDT BRPF3 BTBD7 BTBD8 BTN1A1 BTN2A2 C12orf56 C3orf62 C9orf152 CARMIL1 CCDC125 CCDC32 CCDC34 CCDC51 CCDC71 CCNB1 CDC7 CDK7 CDKN1A CELSR3 CENPH CFAP90 CFAP95 CHAC1 CHI3L1 CHIT1 CHP1 CHST10 CHST11 CIMIP7 CLPS CLPSL2 COL15A1 CPNE5 DALRD3 DCBLD1 DLL4 DNAJC17 EPHX4 ETV7 EVI2B EXD1 FAM162B FASTKD3 FIBIN FKBP5 FOXC2 FOXF1 FOXK1 FOXL1 FUCA2 GALNT12 GCHFR GLMN GNS GPD1L GPRC6A H1-3 H2AC1 H2AC6 H2BC1 H2BC10 H2BC5 HFE HFM1 IHO1 INO80 IP6K2 KANSL2 KCNK2 KCTD20 KGD4 KICS2 KLF9 KLHDC8B KLHL29 KPNA5 LALBA LAMB2 LDLRAP1 LEMD3 LGR4 LHFPL5 LIN7C LONRF2 LYPD6B MACO1 MAMDC2 MAN1C1 MAPK13 MAPK14 MARVELD2 METTL13 MMADHC MSRB3 MTFR1L MTHFSD MTRR MUC15 MUSK MYBPH MYOC MYOG NCKIPSD NDUFAF1 NDUFAF3 NKIRAS1 NME6 NOBOX NOPCHAP1 NPAS2 NUS1 OIP5 OMG OSBPL10 P4HTM PALM2AKAP2 PAQR7 PDC PDCL3 PEX3 PFKFB4 PHACTR2 PIGK PLA2G4A PLAGL1 PLXNB1 PNPLA1 POC5 POLK PPFIA4 PPIL1 PRKAR2A PRRC2C PTBP2 PTGS2 PXT1 QARS1 QRICH1 RAB11FIP4 RAB44 RAD17 RAD51 RADIL RASSF3 REV1 RFX6 RHCE RHOV RIPOR2 RMDN3 ROS1 RSPH4A RSRP1 RTF1 RXYLT1 SCGN SDK1 SHISA5 SLC17A1 SLC17A2 SLC17A3 SLC17A4 SLC25A20 SLC26A6 SLC26A8 SLC30A5 SLC41A2 SLC44A1 SLC5A12 SPINK8 SPINT1 SRGAP1 SRPK1 SRSF3 ST6GALNAC3 ST6GALNAC5 STK38 STT3B STX11 SVEP1 SYF2 TAF9 TBC1D8 TBK1 TECTB TGFBR3 THRB TMA7 TMEM183A TMEM50A TMEM89 TPK1 TREX1 TRIM38 TRPM3 TXNDC8 TXNRD1 UCN2 UQCRC1 USP19 USP4 UTRN VAMP4 VGLL2 VPS18 VTI1A WASHC4 WDR6 WIF1 XPOT ZC2HC1B ZDHHC6 ZFYVE19 ZUP1
Column: Table2.xlsx-Sheet1-Unnamed_23
Caption: Click here for additional data file

Genes (269): AARS2 ABCC10 ACADSB ACOT13 ACP5 ACTL9 ADAMTS10 ADCK1 ADGRD1 AHSA1 AKR1B1 ALDH5A1 ALKBH1 ALPK2 ANGEL1 ANGPTL4 ANKRD6 ANKS1A ARHGAP15 ARHGEF18 ARL14 ARMH2 ATF6B B3GALNT1 BPGM BUB3 C2 C4A C6orf163 C6orf62 C6orf89 C7orf57 CALD1 CAMSAP3 CAPN11 CCDC159 CCDC167 CCL25 CCN3 CD209 CD320 CEP85L CERS4 CGA CHAF1B CHST15 CIPC CLDN14 CLIC5 CMTR1 CNN1 CNOT4 COG6 COL14A1 COLEC10 CPT2 CPXM2 CTXN1 CYP21A2 CZIB DCDC2 DEF6 DEPTOR DLK2 DOCK6 DRC5 DSCC1 DXO DYRK1A ECHDC2 ECSIT EHMT2 EIF5A2 ELAVL1 ELAVL3 ENPP2 ENPP4 ENPP5 EPOR ERG28 ESRRB EVI5L FAM221A FANCE FBN3 FCER2 FGD2 FKBP14 FKBPL FLVCR2 GABRR2 GJB7 GMNN GPATCH2L GPLD1 GPR26 GSTZ1 GTPBP2 GTSF1L HLCS HMX2 HMX3 HNRNPM HSP90AB1 HSPA1L HTR1E HUS1 IFT52 IKZF5 JDP2 KANK3 KIAA0319 KPNA4 KYNU LAMP5 LANCL2 LHFPL6 LRP8 LRRC73 LRRC74A LRRC8E LSM2 MAD2L1BP MAGI2 MAGOH MAL2 MALT1 MAP2K7 MARCHF2 MCOLN1 MDN1 MRPS18A MRS2 MTCH1 MTURN MYBL2 MYO1F NEDD4L NELFE NEU1 NFILZ NFKBIE NGB NHLRC3 NMD3 NOXRED1 NPY NRSN1 NUP205 ODAD3 OR2Z1 ORC3 PAK5 PALS2 PCP2 PET100 PEX11G PHTF2 PI16 PIM1 PLCB1 PLCB4 PLD1 PLPPR2 PM20D2 PNPLA6 PNRC1 POLH POLR1C POMT2 PPARD PPM1L PRAM1 PRDX6 PRKCSH PRR15 PRR36 PSTK PTPRT RAB11B RAB3D RAN RARS2 RCAN2 RETN RGL3 RNGTT RPL10A RRAGD RSPH9 RUNX2 SAXO5 SCRN1 SCUBE3 SGK2 SIM2 SKIC2 SLC1A7 SLC29A1 SLC2A2 SLC35A1 SLC35B2 SLC35F1 SLC44A4 SLIRP SMIM8 SNAPC2 SNW1 SORCS1 SPATS1 SPTLC2 SPTSSB SRSF12 SRSF6 STK31 STRA8 STX2 STXBP2 SUN3 SUPT3H SWSAP1 TAF2 TBC1D22B TCP11 TDP2 TEAD3 TEX50 TGFB3 TGFBR3L TIMM44 TJAP1 TMED8 TMEM140 TMEM151B TMEM205 TMEM217 TMEM63B TMEM63C TNFSF18 TNFSF4 TNIK TNXB TOX2 TRAPPC5 TSPAN16 TTC3 TTLL5 TULP1 UBE2J1 UPP1 VASH1 VEGFA VIPAS39 VPS26C VWA7 WDR91 WHR1 XAB2 XPO5 YIPF3 ZBTB12 ZDHHC22 ZNF292 ZNF318 ZNF358 ZNF532 ZNF653 ZNF76 ZNRF2
Column: Table2.xlsx-Sheet1-Unnamed_24
Caption: Click here for additional data file

Genes (246): ABCC3 ABCD3 ACSF2 ADAMTS19 ADTRP AGER AGPAT1 ALG2 ALG5 AMOTL1 ANKRD40 ANKRD40CL ANKRD49 APOBEC2 ARMC6 ATAD2 ATP6V1B2 ATP6V1C2 B3GALT4 BCAS1 BEST2 BORCS8 BTBD9 C11orf97 C18orf63 C19orf12 CACNA1G CALR CBLN1 CCDC177 CCDC195 CD44 CENPF CENPW CHAD CILP2 CNDP1 CNDP2 CNN3 COL19A1 COL1A1 COL21A1 COL9A1 COMP COP1 CRLF1 CRTC1 CSRP3 CUL3 CUTA CWC15 CYB5A CYP24A1 DACH1 DAXX DDX49 DEPDC1 DIPK1C DIRAS3 DNASE2 E2F8 EGFL8 ELL EME1 ENDOD1 EPN3 ERH EXOSC8 F3 FAM124B FAM135A FARSA FASLG FBN2 FBXO15 FBXW9 FJX1 FKBP8 FOXP4 GADD45GIP1 GATAD2A GCDH GDF1 GET3 GPR83 GPSM3 GRM4 HAPLN4 HEY2 HINT3 HMGA1 HOOK2 IP6K3 IQCJ ISOC1 ITPR3 IZUMO1R JUNB KCNF1 KCNQ5 KIF2B KIFC1 KLF1 KLHL26 LAPTM4A LEMD2 LMBRD1 LPL LRFN2 LRRC59 LUC7L3 LYL1 LZTS1 MAN2B1 MAP3K7 MARK2 MAST1 MATN3 MAU2 MDGA1 MEF2B MON2 MRE11 MRPL27 MYCBPAP NACC1 NAV2 NCAN NCOA7 NDUFA13 NFIX NFYA NOL10 NOTCH4 NR2C2AP NSUN2 NUDT3 OARD1 ODC1 OR8S1 OSR1 PAMR1 PANX1 PBX2 PBX4 PDIA6 PFDN6 PHF1 PIWIL4 PLEKHA8 PLEKHD1 POSTN PPM1H PRDX2 PRRT1 PSMD14 PTPN14 PTPN3 PUM2 RAD23A REX1BD RFXANK RGL2 RIMS1 RNASEH2A RNF5 RPE65 RPS18 RSAD1 RTBDN RYR2 SACK1A SDC1 SEC61B SERTM1 SESN3 SGCA SLC18A1 SLC1A2 SLC25A42 SLC27A6 SLC38A2 SLC39A9 SLC44A3 SLC4A10 SLC66A3 SMAD9 SMAP1 SMIM29 SPAG9 SPATA20 SPINDOC STX10 SUCO SUGP1 SUGP2 SUPT20H SYCE2 SYNGAP1 TAFA2 TBR1 TENT4A TGFBR1 THSD8 TIMM21 TMEM161A TMEM59L TMEM92 TNPO2 TREM1 TREM2 TREML1 TREML2 TRIM44 TRIR TRMT1 TRMT11 TRPC4 TSPO2 TSSK6 UBALD2 UBE2QL1 UFM1 UNC5CL UPF1 URI1 USP15 VPS52 WDR35 WDR46 WDR83 WDR83OS WFIKKN2 WIPF3 WLS XYLT2 YJEFN3 ZBTB22 ZDHHC13 ZFAND3 ZFTA ZNF217 ZNF423 ZNF536 ZNF791 ZP4
Column: Table2.xlsx-Sheet1-Unnamed_25
Caption: Click here for additional data file

Genes (74): ABI1 ABL2 ACBD5 ACTB ANGPTL1 ANGPTL7 APBB1IP AXDND1 BNIP1 CASZ1 CENPS CORT CREBRF CSF3R DERL1 DFFA DISP3 DRAXIN DUSP1 ERGIC1 EVA1B EXOSC10 FAM20B FBXL18 FBXO2 FBXO6 FSCN1 GAD2 GADD45A GRID2IP GRIK3 INTS15 KIF1B LSM10 MAD2L2 MASP2 MASTL MRPS15 MTOR NEURL1B NKX2-5 OSCP1 PCCA PDSS1 PEX14 PGD RALGPS2 RASAL2 RBAK RNF216 RPL26L1 SLC15A4 SLC29A4 SOAT1 SRM STC2 STK40 TARDBP TBC1D31 TEX35 THRAP3 TMEM132C TMTC4 TNRC18 TOR3A UBE4B UBIAD1 WIPI2 ZDHHC4 ZHX1 ZHX2 ZNF12 ZNF316 ZNF853
Column: Table2.xlsx-Sheet1-Unnamed_26
Caption: Click here for additional data file

Paper: PMC9849246
